Gene lists read by software from the paper's tables and supplementary files (Rummagene). Names were converted to human gene symbols, whatever the organism studied; row order is not kept.

Genes (5): ACTB, GAPDH, HSP90AB1, EEF1A1, ENO1
Column: 1471-2105-10-110.nxml--Gene
Caption: time series data, we identified five rank-invariant genes to be used for normalization (Table **1**)  GO Categories for the Rank-Invariant GenesGAPDHENO1HSPCBACTBEEF1A1

Paper: PMC2680405
